Source: Rummagene, which extracts columns of genes from supplementary tables. Genes are given as human symbols even where the study used another organism, and not in the table's order.

Genes (5): GPANK1, CLIC1, C6orf47, BAG6, PRB3
Column: 10-1055-s-0042-1756332.nxml--Grades; 10-1055-s-0042-1756332.nxml--Graus
Caption: foram cruzados em uma tabela para a gradação de um escore padronizado disponível na **Tabela 2**  Escore de gradação histopatológica de lesão a partir do cruzamento entre graus e estágios da lesão (reproduzido de Pritzker et al., 2006)E1G1G2G3G4G5G6

Paper: PMC10038713
